Gene lists read by software from the paper's tables and supplementary files (Rummagene). Names were converted to human gene symbols, whatever the organism studied; row order is not kept.

Genes (1041): A2M, ABCB4, ABCB9, ABCC4, ACAP1, ACHE, ACKR1, ACP5, ACTA2, ACTN1, ACVRL1, ADA2, ADAM28, ADAMDEC1, ADAMTS1, ADAMTS3, ADCY4, ADCYAP1, ADGRA2, ADGRE1, ADGRE2, ADGRE3, ADGRF5, ADGRG3, ADGRL4, ADIRF, ADRB2, AEBP1, AIF1, AIM2, AKR1A1, AKR1C1, ALDH2, ALDH3A1, ALOX15, ALOX5, ALOX5AP, AMPD1, ANGPT4, ANKRD10, ANKRD55, ANXA1, ANXA2, ANXA5, ANXA6, ANXA8L1, APLNR, APOBEC3A, APOBEC3G, APOL3, APOL6, AQP1, AQP9, AREG, ARHGAP10, ARHGAP18, ARHGAP22, ARHGDIB, ARHGEF6, ARPC1B, ARPC3, ARRB1, ASAH1, ASGR1, ASGR2, ATF3, ATP1B3, ATP6AP1, ATP6AP2, ATP6V0B, ATP6V1B2, ATP6V1F, ATP8B4, AXL, AZU1, BACH2, BANK1, BARX2, BATF, BCL11B, BCL2A1, BCL7A, BEND5, BFSP1, BGN, BHLHE41, BIRC3, BLK, BLNK, BLVRB, BMP2K, BPI, BRAF, BRSK2, BST1, BTG1, BTK, BTNL8, BZW1, C16orf54, C1QA, C1QB, C1QBP, C1QC, C1R, C1S, C1orf162, C1orf54, C3AR1, C5AR1, C5AR2, CA8, CALB2, CALCRL, CALD1, CALHM6, CALML3, CAMP, CAPG, CARD16, CASP5, CAV1, CAVIN1, CAVIN2, CAVIN3, CBR1, CCDC102B, CCL1, CCL13, CCL14, CCL17, CCL18, CCL19, CCL20, CCL22, CCL23, CCL3, CCL4, CCL4L1, CCL4L2, CCL5, CCL7, CCL8, CCN1, CCN2, CCND2, CCR10, CCR2, CCR3, CCR5, CCR6, CCR7, CCR8, CCT5, CD14, CD160, CD163, CD180, CD19, CD1A, CD1B, CD1C, CD1D, CD1E, CD2, CD200, CD209, CD22, CD244, CD247, CD27, CD28, CD300A, CD33, CD34, CD37, CD38, CD3D, CD3E, CD3G, CD4, CD40, CD40LG, CD5, CD52, CD53, CD59, CD6, CD63, CD68, CD69, CD7, CD70, CD72, CD74, CD79A, CD79B, CD80, CD82, CD83, CD86, CD8A, CD8B, CD9, CD93, CD96, CDA, CDC25A, CDH1, CDH12, CDH3, CDH5, CDHR1, CDK6, CDKN1A, CEACAM3, CEACAM8, CEMP1, CFI, CFP, CHI3L1, CHI3L2, CHST15, CHST7, CLC, CLCA2, CLDN5, CLEC10A, CLEC14A, CLEC2D, CLEC3B, CLEC4A, CLEC7A, CLIC2, CLU, CMA1, CMKLR2, CNIH4, CNN3, CNRIP1, COL15A1, COL1A1, COL1A2, COL3A1, COL4A1, COL4A2, COL6A1, COL6A2, COL8A2, COLQ, CORO1A, COTL1, COXFA4L3, CPA3, CPVL, CR2, CREB3L2, CREB5, CRIP1, CRIP2, CRISP3, CRISPLD2, CRTAM, CRYAB, CRYBB1, CSF1, CSF1R, CSF2, CSF2RA, CSF3R, CSRP2, CST3, CST7, CTLA4, CTNNBL1, CTSB, CTSC, CTSD, CTSG, CTSH, CTSL, CTSS, CTSW, CTTN, CXCL10, CXCL11, CXCL12, CXCL13, CXCL14, CXCL16, CXCL2, CXCL3, CXCL5, CXCL9, CXCR1, CXCR2, CXCR4, CXCR5, CXCR6, CYBA, CYBB, CYP27A1, CYP27B1, CYRIA, CYYR1, DACH1, DAPK2, DAPP1, DCN, DCSTAMP, DEFA4, DENND5B, DEPDC5, DERL3, DGKA, DHCR24, DHRS11, DHX58, DIPK2B, DNAJB9, DPEP2, DPP4, DPYSL2, DSC1, DSG3, DSP, DSTN, DUSP2, DUSP23, DUSP4, EAF2, EBF1, EBI3, ECSCR, EDNRB, EFNA1, EFNA5, EGFL7, EGR1, EGR2, EHD4, ELANE, EMCN, EMP1, ENG, EPAS1, EPB41, EPCAM, EPHA1, EPN2, ERICH1, ESAM, ETS1, ETV3, F13A1, FABP5, FAM124B, FAM174B, FAP, FASLG, FBP1, FBXL8, FCER1A, FCER1G, FCER2, FCGR2A, FCGR2B, FCGR3A, FCGR3B, FCGRT, FCMR, FCN1, FCRL2, FCRL5, FERMT3, FES, FFAR2, FGD2, FGL2, FHL1, FKBP11, FKBP1A, FKBP2, FKBP9, FLT3, FLT3LG, FLVCR2, FN1, FOSB, FOXP3, FPR1, FPR2, FPR3, FRK, FRMD4A, FRMD8, FSCN1, FSTL1, FTL, FXYD3, FYN, FZD2, FZD3, GADD45A, GAL3ST4, GALR1, GASK1B, GATA2, GEM, GFI1, GGT5, GIMAP4, GIMAP5, GIMAP7, GIMAP8, GIPR, GJB2, GLRX, GLUL, GNG11, GNG7, GNLY, GPC4, GPNMB, GPR171, GPR18, GPR183, GPR19, GPR25, GPR65, GPX1, GPX3, GPX4, GRAP2, GRN, GRSF1, GSN, GSTO1, GSTP1, GSTT1, GYPE, GZMA, GZMB, GZMH, GZMK, GZMM, H2AC8, H2AZ1, HAL, HAVCR2, HCK, HCLS1, HCST, HDC, HERPUD1, HESX1, HEXB, HHEX, HIC1, HK3, HLA-DMA, HLA-DMB, HLA-DOB, HLA-DPA1, HLA-DPB1, HLA-DQA1, HLA-DQB1, HLA-DRA, HLA-DRB1, HLA-DRB5, HM13, HNMT, HOXA1, HPGD, HPGDS, HPSE, HRH1, HSP90B1, HSPA6, HSPB1, HTR2B, HYAL2, ICA1, ICOS, ID1, ID2, ID3, IDO1, IFI27, IFI30, IFI44L, IFITM2, IFITM3, IFNA10, IFNG, IFNGR1, IGFBP4, IGFBP7, IGLL5, IGSF6, IL12B, IL12RB2, IL15, IL17A, IL18R1, IL18RAP, IL1A, IL1B, IL1R2, IL21, IL26, IL2RA, IL2RB, IL2RG, IL3, IL32, IL33R, IL4, IL4I1, IL4R, IL5, IL5RA, IL7, IL7R, IL9, INKA2, INSR, IRAG2, IRF4, IRF8, ISG20, ISLR, ITGA5, ITGA9, ITGB2, ITGB4, ITK, ITM2A, ITM2C, JAM2, JAML, JCHAIN, JUP, KCNA3, KCNG2, KDR, KIR2DL1, KIR2DL4, KIR2DS4, KIR3DL2, KIRREL1, KIT, KLRB1, KLRC1, KLRC3, KLRC4, KLRD1, KLRF1, KLRG1, KLRK1, KRT14, KRT15, KRT16, KRT17, KRT18, KRT19, KRT5, KRT6A, KRT6B, KRT8, KRTCAP2, KYNU, LAD1, LAG3, LAIR2, LAMB1, LAMB2, LAMB3, LAMP3, LAPTM4A, LAPTM5, LAT, LAT2, LCK, LDB2, LEF1, LGALS1, LGALS2, LGALS3BP, LGALS7, LGALS7B, LGMN, LHCGR, LHFPL6, LILRA2, LILRA3, LILRA4, LILRB2, LILRB4, LIMCH1, LIME1, LIPA, LITAF, LMNA, LRRC32, LSP1, LST1, LTA, LTB, LTBP1, LTC4S, LUM, LY75, LY86, LY9, LYPD3, LYZ, MACF1, MAGEA11, MAGEA4, MAGEH1, MAK, MAN1A1, MANEA, MAOB, MAP3K13, MAP4K1, MAP4K2, MAP9, MARCKSL1, MARCO, MAST1, MBL2, MDK, MEFV, MEP1A, MFAP4, MFGE8, MFSD1, MGAM, MGLL, MGP, MICAL3, MLPH, MMP12, MMP25, MMP9, MNDA, MPO, MRC1, MROH7, MRPS24, MS4A1, MS4A2, MS4A3, MS4A4A, MS4A6A, MS4A7, MSC, MSR1, MT1X, MT2A, MTUS1, MXD1, MYB, MYCT1, MYDGF, MYL9, MZB1, NAALADL1, NCALD, NCAM1, NCF2, NCR3, NDUFB9, NDUFS5, NFE2, NFIB, NINJ1, NIPSNAP3B, NKG7, NLRP3, NMBR, NME1, NME2, NME8, NNMT, NOD2, NOX3, NPAS1, NPC2, NPDC1, NPL, NR0B1, NR4A1, NR4A3, NRP1, NSMCE1, NTN3, NTRK1, NUB1, NUCB2, NUPR1, OLR1, ORC1, OSM, P2RX1, P2RX5, P2RY10, P2RY13, P2RY14, P2RY2, PADI4, PAQR5, PASK, PAX7, PBXIP1, PCDHA5, PCOLCE, PDCD1, PDCD1LG2, PDE6C, PDGFD, PDGFRB, PDIA4, PDK1, PDLIM1, PDPN, PECAM1, PELI1, PERP, PFKFB3, PGGHG, PGLYRP1, PIK3IP1, PILRA, PIM2, PIP4K2A, PKD2L2, PKIG, PLA1A, PLA2G7, PLAUR, PLCH2, PLEK, PLEKHF1, PLEKHG3, PLIN2, PLPP5, PLS3, PLSCR1, PLVAP, PLXDC2, PMAIP1, PMCH, PMP22, PNOC, POGLUT1, PON2, PPBP, PPFIBP1, PPIB, PPM1H, PPT1, PRCP, PRDM1, PRDX2, PRDX4, PRDX5, PRF1, PRG2, PRKCQ, PRR5L, PRSS23, PRXL2A, PSAP, PSG2, PSMB5, PTGDR, PTGER2, PTGIR, PTGS1, PTPN22, PTPN6, PTPRB, PTPRC, PTPRCAP, PTPRG, PVRIG, PYCARD, QPCT, RAB13, RAB27B, RAB30, RAB31, RAB8B, RAB9A, RABAC1, RAC2, RADX, RALGPS2, RAMP2, RAMP3, RARRES2, RASA3, RASD1, RASGRP2, RASGRP3, RASSF2, RASSF4, RBP1, RCAN3, REN, RENBP, REPS2, RGS1, RGS13, RGS2, RGS5, RHEX, RHOJ, RIPK2, RIPOR2, RNASE1, RNASE2, RNASE6, RNASET2, RNF130, RNF144B, ROBO4, RPL10L, RPN2, RPS10, RRP12, RRP9, RSAD2, RUBCNL, RUFY3, RYR1, S100A10, S100A11, S100A12, S100A14, S100A16, S100A2, S100A4, S100A9, S1PR1, S1PR5, SAMSN1, SAT1, SCG2, SCN9A, SCPEP1, SDC1, SDF2L1, SEC11C, SEC31B, SELENOK, SELENOM, SELENOS, SELENOW, SELL, SERGEF, SERPINA1, SERPINB5, SERPINF1, SERPING1, SERPINH1, SFN, SGK1, SH2D1A, SIGLEC1, SIGLEC6, SIK1, SIRPG, SIT1, SKA1, SKAP1, SLA, SLAMF1, SLAMF7, SLAMF8, SLC12A1, SLC12A8, SLC15A3, SLC18A2, SLC24A3, SLC2A1, SLC2A6, SLC31A2, SLC3A2, SLC7A10, SLC7A8, SLCO2A1, SLCO5A1, SMPD3, SMPDL3B, SOCS1, SOD2, SP140, SPAG4, SPARC, SPARCL1, SPCS2, SPIB, SPINT2, SPOCK2, SPP1, SSR4, SSX1, ST3GAL6, ST6GAL1, ST6GALNAC4, ST8SIA1, STAP1, STARD7, STEAP4, STK17B, STOM, STXBP6, SYNGR2, TACSTD2, TAGLN, TAL1, TBC1D4, TBC1D8, TBX21, TBXAS1, TCF4, TCF7, TCL1A, TEC, TECR, TEK, TENT5C, TEP1, TFPI, TGFBI, TGM2, TGM5, THBS1, TIE1, TIGIT, TIMP1, TIMP3, TKT, TLR2, TLR7, TLR8, TM4SF1, TM4SF18, TMEM156, TMEM176A, TMEM176B, TMEM255A, TNFAIP2, TNFAIP3, TNFAIP6, TNFRSF10C, TNFRSF11A, TNFRSF13B, TNFRSF17, TNFRSF18, TNFRSF1B, TNFRSF4, TNFSF13, TNFSF14, TNIP3, TOP6BL, TP53INP1, TP63, TPD52, TPM1, TPM2, TPP1, TPSAB1, TPSB2, TPSD1, TRAF1, TRAF4, TRAFD1, TRAT1, TREM1, TREM2, TREML2, TRIB2, TRIM29, TRPM4, TRPM6, TSC22D1, TSHR, TSPAN4, TSPAN7, TSPO, TTC38, TUBA1C, TUBA4A, TUBB, TUBB6, TXK, TXN, TXNDC5, TYMP, TYR, TYROBP, UBASH3A, UBE2F, UCP2, UGT1A8, UGT2B17, UPK3A, UQCRC1, VAMP5, VAMP8, VILL, VIM, VNN1, VNN2, VOPP1, VPREB3, VSIG4, VWA5A, VWF, WNT5B, WNT7A, WWTR1, XBP1, ZAP70, ZBP1, ZBTB10, ZBTB32, ZFAND5, ZFP36L2, ZNF135, ZNF165, ZNF222, ZNF286A, ZNF324, ZNF423, ZNF442
Column: 12885_2019_5927_MOESM6_ESM.xlsx-LM22_C1_C2_T1_M1-Gene_symbol
Caption: (2) C1, (3) C2, (4) LM22 + C1, (5) LM22 + C1 + T1, (**6**)  Table S5. The seven reference GEPs matrices constructed using scRNA-seq data, related to Additional file 1: Figure S5. (XLSX 640 kb)

Genes (135): A2M, ABCC4, ACVRL1, ADCY4, ADCYAP1, ADGRA2, ADGRF5, ADGRL4, APLNR, BCL11B, BLNK, CALB2, CALCRL, CCR7, CD14, CD163, CD19, CD2, CD28, CD3D, CD3E, CD3G, CD4, CD40, CD6, CD68, CD79A, CD79B, CD80, CD83, CD8A, CD8B, CD96, CDH1, CDH5, CEACAM8, CLEC14A, CLEC3B, CMA1, CNRIP1, COL15A1, COL1A2, COL3A1, COL6A1, CPA3, CSF1R, CTLA4, CTSG, DCN, EBF1, ECSCR, EDNRB, ELANE, EMCN, ENG, ESAM, FAP, FCGR3A, FCGR3B, FCRL5, FOXP3, GATA2, GIMAP5, GIMAP8, GNG11, GZMA, GZMB, GZMH, GZMK, HDC, HPGD, HPGDS, IL2RA, ITGA9, ITM2A, JAM2, KDR, KIT, KLRB1, KLRC1, KLRD1, KLRF1, KLRK1, KRT14, KRT16, LAG3, LCK, LDB2, LRRC32, MAOB, MLPH, MPO, MS4A1, MS4A2, MYCT1, NCALD, NCAM1, NCOR2, NR0B1, PDCD1, PDGFD, PDPN, PECAM1, PLVAP, PPM1H, PRF1, PRG2, PRKCQ, PTGS1, PTPRB, RGS5, RHOJ, ROBO4, S1PR1, SCG2, SH2D1A, SIGLEC6, SKAP1, SLAMF7, SLC18A2, SLC24A3, SPARCL1, TAL1, TCF7, TEK, TIE1, TIGIT, TM4SF18, TPSAB1, TPSB2, TRA, TRAT1, VWA5A, VWF, ZNF423
Column: 12885_2019_5927_MOESM3_ESM.csv--gene_signature
Caption: Signature genes for HNSCC tumor, immune, and stromal cells were obtained from previous studies [**3**]  Table S2. Cell-type specific signature genes used in ssGSEA. (CSV 2 kb)

Genes (88): AKR1C1, ALDH3A1, ANXA2, ANXA8L1, ATP1B3, BLVRB, C1QBP, C1S, CALML3, CBR1, CCT5, CD9, CDH1, CDH3, CLCA2, CNIH4, CTTN, CXCL14, DHCR24, DSG3, DSP, DSTN, EFNA1, EPCAM, FABP5, FXYD3, GJB2, GPNMB, GSTP1, HSPB1, ID1, IFI27, ITGB4, JUP, KRT14, KRT15, KRT16, KRT17, KRT18, KRT19, KRT5, KRT6A, KRT6B, KRT8, LAD1, LAMB3, LGALS3BP, LGALS7, LGALS7B, LYPD3, MAGEA4, MDK, MRPS24, MT1X, NDUFB9, NDUFS5, NME1, NME2, PDLIM1, PERP, PLS3, PRDX2, PRDX5, PRXL2A, PSMB5, RBP1, RPS10, S100A10, S100A14, S100A16, S100A2, S100A9, SCPEP1, SDC1, SERPINB5, SFN, SLC2A1, SLC3A2, SLC7A8, SPINT2, TACSTD2, TGFBI, TKT, TM4SF1, TP63, TRIM29, TXN, UQCRC1
Column: 12885_2019_5927_MOESM5_ESM.xlsx-Tumor-GeneID
Caption: as those significantly highly expressed in cell type under consideration compared to at least **5**  Table S4. Cell-type specific marker genes identified from HNSC scRNA-seq data. (XLSX 304 kb)

Genes (48): BLNK, C16orf54, CD27, CD38, CD79A, CREB3L2, CYBA, DERL3, DNAJB9, FKBP11, FKBP2, GLRX, GSTP1, HERPUD1, HM13, HSP90B1, IGLL5, ISG20, ITM2C, JCHAIN, KRTCAP2, MYDGF, MZB1, NUCB2, PDIA4, PIM2, PLPP5, PPIB, PRDM1, PRDX4, RAB30, RABAC1, RPN2, SDF2L1, SEC11C, SELENOK, SELENOM, SELENOS, SLAMF7, SPCS2, SSR4, ST6GAL1, TECR, TENT5C, TP53INP1, TPD52, TXNDC5, XBP1
Column: 12885_2019_5927_MOESM5_ESM.xlsx-B-GeneID
Caption: as those significantly highly expressed in cell type under consideration compared to at least **5**  Table S4. Cell-type specific marker genes identified from HNSC scRNA-seq data. (XLSX 304 kb)

Genes (98): ALDH2, ANKRD10, ANXA6, ARHGAP10, ATF3, BCL2A1, BIRC3, BZW1, CAPG, CCL22, CCR7, CD200, CD40, CD74, CD83, CD86, CDKN1A, CFP, CLIC2, COTL1, CRIP1, CSF2RA, CST3, CTSH, CYRIA, DAPP1, DPYSL2, EBI3, ERICH1, FLT3, FSCN1, GADD45A, GPR183, GPX4, GRSF1, GSN, GSTP1, H2AZ1, HCK, HLA-DPA1, HLA-DPB1, HLA-DQA1, HLA-DQB1, HLA-DRA, HLA-DRB1, HLA-DRB5, ID2, IDO1, IFI30, IL15, IL4I1, IRF4, IRF8, KYNU, LAD1, LAMP3, LGALS2, LIMCH1, LSP1, LY75, MARCKSL1, MGLL, NUB1, PELI1, PFKFB3, PLEK, PMAIP1, POGLUT1, RAB8B, RAB9A, RASSF2, RASSF4, RGS1, RIPK2, RNF144B, RUFY3, S1PR1, SAMSN1, SOD2, SPINT2, ST3GAL6, STARD7, SYNGR2, TBC1D4, TBC1D8, TMEM176A, TMEM176B, TNFAIP2, TRAF1, TRAFD1, TUBA1C, TUBB, TUBB6, TXN, TYROBP, UBE2F, VOPP1, ZFAND5
Column: 12885_2019_5927_MOESM5_ESM.xlsx-Dendritic-GeneID
Caption: as those significantly highly expressed in cell type under consideration compared to at least **5**  Table S4. Cell-type specific marker genes identified from HNSC scRNA-seq data. (XLSX 304 kb)

Genes (106): A2M, ACKR1, ACTN1, ADCY4, ADGRL4, ADIRF, ANXA2, AQP1, CALCRL, CAV1, CAVIN1, CAVIN2, CAVIN3, CCN1, CCN2, CD34, CD59, CD63, CD9, CD93, CDH5, CFI, CLDN5, CLEC14A, CLU, CNN3, COL15A1, COL4A1, COL4A2, CRIP2, CST3, CTTN, CYYR1, DIPK2B, DPYSL2, DSTN, DUSP23, ECSCR, EFNA1, EGFL7, EHD4, EMP1, ENG, EPAS1, ESAM, FCGRT, FKBP1A, FKBP9, FSTL1, GIMAP4, GIMAP7, GNG11, GSN, HLA-DRA, HLA-DRB1, HSPB1, HYAL2, ID1, ID3, IFI27, IFITM2, IFITM3, IGFBP4, IGFBP7, INSR, ITGA5, LAMB1, MGP, MTUS1, NFIB, NNMT, NPDC1, NRP1, PDLIM1, PECAM1, PKIG, PLVAP, PON2, PRCP, PRSS23, RAB13, RAMP2, RAMP3, RNASE1, S100A10, S100A16, S1PR1, SELENOW, SERPINH1, SLCO2A1, SPARC, SPARCL1, STOM, TCF4, TFPI, TGM2, TIMP1, TIMP3, TM4SF1, TSC22D1, TSPAN4, TSPAN7, VAMP5, VIM, VWF, WWTR1
Column: 12885_2019_5927_MOESM5_ESM.xlsx-Endothelial-GeneID
Caption: as those significantly highly expressed in cell type under consideration compared to at least **5**  Table S4. Cell-type specific marker genes identified from HNSC scRNA-seq data. (XLSX 304 kb)

Genes (82): A2M, ACTA2, ACTN1, ADAMTS1, ADIRF, AEBP1, AXL, BGN, C1R, C1S, CALD1, CAV1, CAVIN1, CAVIN3, CCN1, CCN2, CD63, CD9, CNN3, COL1A1, COL1A2, COL3A1, COL6A2, CRIP2, CRISPLD2, CRYAB, CSRP2, CST3, CTTN, CXCL12, DCN, DSTN, EBF1, EGR1, FHL1, FN1, FSTL1, GEM, GPX3, GSN, HSPB1, ID3, IFITM3, IGFBP4, IGFBP7, ISLR, LAMB2, LAPTM4A, LGALS1, LGALS3BP, LHFPL6, LTBP1, LUM, MFAP4, MFGE8, MGP, MT2A, MYL9, NNMT, NUPR1, PCOLCE, PDGFRB, PLS3, PMP22, RARRES2, RASD1, S100A4, SELENOM, SERPINF1, SERPING1, SOD2, SPARC, SPARCL1, STOM, TAGLN, THBS1, TIMP1, TIMP3, TPM1, TPM2, TSC22D1, VIM
Column: 12885_2019_5927_MOESM5_ESM.xlsx-Fibroblasts-GeneID
Caption: as those significantly highly expressed in cell type under consideration compared to at least **5**  Table S4. Cell-type specific marker genes identified from HNSC scRNA-seq data. (XLSX 304 kb)

Genes (156): ADA2, AIF1, AKR1A1, ALDH2, ALOX5, ALOX5AP, ANXA2, ANXA5, ARHGAP18, ARHGDIB, ARPC1B, ARPC3, ASAH1, ATP6AP1, ATP6AP2, ATP6V0B, ATP6V1B2, ATP6V1F, AXL, BCL2A1, C1QA, C1QB, C1QC, C1orf162, C3AR1, CALHM6, CAPG, CCL3, CD14, CD163, CD4, CD53, CD63, CD68, CD74, CD83, CD86, CLEC7A, CORO1A, COXFA4L3, CPVL, CSF1R, CSF2RA, CST3, CTSB, CTSC, CTSD, CTSH, CTSL, CTSS, CXCL16, CXCL2, CYBA, CYBB, F13A1, FBP1, FCER1G, FCGR2A, FCGR3A, FCGRT, FERMT3, FGD2, FGL2, FTL, GLUL, GPNMB, GPR183, GPX1, GRN, GSN, GSTO1, HAVCR2, HCK, HCLS1, HCST, HEXB, HLA-DMA, HLA-DMB, HLA-DPA1, HLA-DPB1, HLA-DQA1, HLA-DQB1, HLA-DRA, HLA-DRB1, HLA-DRB5, IFI30, IFITM3, IFNGR1, IGSF6, IL4I1, IRF8, ITGB2, JAML, LAPTM5, LAT2, LGALS1, LGMN, LILRB4, LIPA, LITAF, LST1, LYZ, MFSD1, MNDA, MRC1, MS4A4A, MS4A6A, MS4A7, MSR1, NCF2, NINJ1, NPC2, OLR1, PILRA, PLAUR, PLEK, PLSCR1, PLXDC2, PPT1, PSAP, PTPN6, PYCARD, RAB31, RASSF4, RGS2, RNASE1, RNASE6, RNASET2, RNF130, S100A10, S100A11, S100A4, S100A9, SAT1, SERPINA1, SERPING1, SGK1, SLC31A2, SOD2, SPINT2, SPP1, TBXAS1, TGFBI, TIMP1, TLR2, TMEM176A, TMEM176B, TNFSF13, TPP1, TSPO, TYMP, TYROBP, UCP2, VAMP8, VIM, VSIG4
Column: 12885_2019_5927_MOESM5_ESM.xlsx-Macrophages-GeneID
Caption: as those significantly highly expressed in cell type under consideration compared to at least **5**  Table S4. Cell-type specific marker genes identified from HNSC scRNA-seq data. (XLSX 304 kb)

Genes (62): ALOX5, ALOX5AP, ANXA1, AREG, ARHGAP18, ARHGDIB, ARHGEF6, ASAH1, BTK, CAPG, CD52, CD63, CD69, CD82, CD83, CD9, CLU, CPA3, CST3, CTNNBL1, CTSD, CTSG, FCER1A, FCER1G, GATA2, GLUL, HDC, HPGD, HPGDS, IFITM3, IL33R, KIT, LAPTM4A, LAPTM5, LAT, LAT2, LMNA, LTC4S, MAOB, MS4A2, NR4A1, NSMCE1, PLAUR, PLIN2, PTGS1, RAC2, RGS13, RGS2, RHEX, RNF130, S100A4, SAMSN1, SLC18A2, TIMP1, TMEM176B, TPSAB1, TPSB2, TPSD1, TSC22D1, TYROBP, VIM, VWA5A
Column: 12885_2019_5927_MOESM5_ESM.xlsx-Mast-GeneID
Caption: as those significantly highly expressed in cell type under consideration compared to at least **5**  Table S4. Cell-type specific marker genes identified from HNSC scRNA-seq data. (XLSX 304 kb)

Genes (12): ARHGDIB, CCR7, CD2, CD3D, CD3E, CD52, CD69, CXCR4, IL7R, LCK, LTB, PTPRC
Column: 12885_2019_5927_MOESM5_ESM.xlsx-CD4_Tconv-GeneID
Caption: as those significantly highly expressed in cell type under consideration compared to at least **5**  Table S4. Cell-type specific marker genes identified from HNSC scRNA-seq data. (XLSX 304 kb)

Genes (51): ARHGDIB, BATF, BTG1, CARD16, CCR8, CD2, CD27, CD3D, CD3E, CD3G, CD4, CD52, CD53, CD7, CORO1A, CTLA4, CXCR6, DUSP4, FOXP3, FYN, HCLS1, ICOS, IL1R2, IL2RA, IL2RB, IL2RG, IL32, IL7R, ISG20, LAT, LCK, LTB, MAGEH1, PBXIP1, PIM2, PRDM1, PTPRC, PTPRCAP, S100A4, SELL, SIRPG, SLA, SPOCK2, STK17B, TENT5C, TIGIT, TNFAIP3, TNFRSF18, TNFRSF1B, TNFRSF4, UCP2
Column: 12885_2019_5927_MOESM5_ESM.xlsx-Treg-GeneID
Caption: as those significantly highly expressed in cell type under consideration compared to at least **5**  Table S4. Cell-type specific marker genes identified from HNSC scRNA-seq data. (XLSX 304 kb)

Genes (35): ARHGDIB, BTG1, CCL4, CCL4L1, CCL4L2, CCL5, CD2, CD3D, CD3E, CD3G, CD52, CD69, CD8A, CD96, CORO1A, CRTAM, CST7, CXCR4, DUSP2, DUSP4, FYN, GZMA, GZMK, IL32, ITM2C, KLRK1, LCK, NKG7, PIP4K2A, PTPRC, SH2D1A, SLA, TNFAIP3, TRAT1, TUBA4A
Column: 12885_2019_5927_MOESM5_ESM.xlsx-CD8_Tconv-GeneID
Caption: as those significantly highly expressed in cell type under consideration compared to at least **5**  Table S4. Cell-type specific marker genes identified from HNSC scRNA-seq data. (XLSX 304 kb)

Genes (48): ALOX5AP, ARHGDIB, BTG1, CCL4, CCL4L1, CCL4L2, CCL5, CD2, CD3D, CD3E, CD3G, CD52, CD69, CD8A, CD96, CLEC2D, CORO1A, CTLA4, CTSW, CXCL13, CXCR4, CXCR6, DUSP4, FYN, GNLY, GZMA, GZMB, GZMH, ICOS, ID2, IL32, ITM2A, JAML, KLRK1, LCK, NKG7, PRDM1, PRF1, PTPN22, PTPRC, PTPRCAP, RGS1, SAMSN1, SIRPG, SLA, TIGIT, TNFAIP3, ZFP36L2
Column: 12885_2019_5927_MOESM5_ESM.xlsx-CD8_exhausted-GeneID
Caption: as those significantly highly expressed in cell type under consideration compared to at least **5**  Table S4. Cell-type specific marker genes identified from HNSC scRNA-seq data. (XLSX 304 kb)

Genes (487): ABI3, ACADVL, ACP5, ACTB, ACTG1, ACTN4, ACTR3, ADI1, ADRM1, AIP, AKIRIN2, ALDOA, ANAPC11, ANKRD10, ANXA1, ANXA2, ANXA5, ANXA6, AP2M1, APOBEC3C, APRT, ARF1, ARF5, ARHGAP9, ARID5B, ARL6IP5, ARPC1B, ARPC2, ARPC3, ARPC4, ATP1B1, ATP5F1A, ATP5F1B, ATP5F1C, ATP5F1E, ATP6AP1, ATP6V0E1, ATP6V1G1, AURKAIP1, B3GNT2, BACC1, BANP, BATF, BEX3, BRK1, BSG, BST2, BTG3, BUB3, BUD31, C16orf54, CACYBP, CALM3, CAP1, CAPZA2, CAPZB, CARD16, CASP1, CAST, CCDC167, CCL5, CCND2, CCR6, CCR7, CCR8, CD164, CD177, CD2, CD247, CD27, CD28, CD3D, CD3E, CD3G, CD4, CD5, CD53, CD55, CD58, CD69, CD7, CD74, CD79B, CD82, CDC37, CDK2AP2, CDK5RAP3, CHMP2A, CHMP4A, CIRBP, CKLF, CLIC1, CMTM7, COPE, CORO1A, CORO1B, COX4I1, COX5A, COX5B, COX6A1, COX7A2, COX7A2L, COX8A, COXFA4, CREM, CRIP1, CSRNP1, CST7, CTLA4, CTSA, CTSB, CTSC, CTSW, CUTA, CXCR3, CXCR4, CXCR6, CYTIP, DAZAP2, DBI, DDIT4, DDOST, DDX24, DNPH1, DOK2, DPP7, DUSP10, DUSP4, ECH1, EDF1, EED, EEF1A1, EGR1, EIF6, ENO1, ENTPD1, EPHX2, EPSTI1, ERH, EVI2A, F5, FAM32A, FAS, FCRL3, FERMT3, FKBP1A, FKBP5, FOS, FOSB, FOXP3, FRMD4B, G3BP2, GABARAP, GALM, GAPDH, GATA3, GBP2, GBP5, GEM, GHITM, GIMAP7, GK, GLRX, GLUL, GMFG, GNG2, GNG5, GRB2, GTF3C6, GUK1, HCLS1, HERPUD1, HFE, HGS, HLA-A, HLA-C, HLA-DPA1, HLA-F, HMGN1, HNRNPC, HNRNPK, HTATIP2, ICA1, ICAM3, ICOS, IDH3B, IFI16, IFI6, IFITM2, IGFLR1, IL10RA, IL1R1, IL1R2, IL21R, IL2RA, IL2RB, IL2RG, IL32, IQGAP1, IRF9, ISCU, ISG15, ISG20, ISOC1, ITM2A, JAK1, JTB, JUN, KCNN4, KLRK1, LAIR2, LAMTOR4, LAMTOR5, LAPTM4A, LAPTM5, LAT, LAYN, LCK, LCP2, LDHB, LGALS1, LGALS3, LMAN2, LMNA, LPXN, LSP1, LTB, LY6E, MAGED2, MAGEH1, MAT2B, MCUB, MDH1, MGAT4A, MIF, MRPL51, MVP, MX1, MYL12B, MYL6, MYO1G, NAMPT, NCF4, NDUFA11, NDUFA13, NDUFA6, NDUFB2, NDUFB8, NDUFS6, NDUFS7, NDUFV2, NEDD8, NEDD9, NFKBIA, NINJ1, NINJ2, NOP10, NOP58, NPTN, NR1H2, NR4A2, NRBP1, NUDT5, OAS1, OAZ1, OS9, OST4, PABPC1, PAIP2, PARK7, PBXIP1, PDE4B, PDGFA, PDIA6, PEBP1, PELI1, PFKFB3, PFN1, PGAM1, PGK1, PHACTR2, PHLDA1, PHTF2, PIM2, PIN1, PKM, PMAIP1, PMF1, PPP1CA, PPP2CA, PPT1, PRDM1, PRDX1, PRDX2, PRDX3, PRDX5, PRF1, PRKAR1A, PRKCH, PRNP, PRR13, PSAP, PSMA1, PSMA2, PSMA6, PSMA7, PSMB1, PSMB10, PSMB3, PSMB4, PSMB6, PSMB7, PSMB8, PSMB9, PSMC1, PSMC2, PSMC5, PSMD2, PSMD4, PSMD8, PSME1, PSME2, PTGER4, PTP4A3, PTPN7, PTPRCAP, PTTG1, RAB10, RAB5C, RABAC1, RAC2, RALGDS, RANBP1, RANBP3, RASSF5, RBPJ, RGS1, RHBDD2, RHOA, RHOC, RHOG, RHOH, RNF213, RNH1, RPL21, RPL23A, RPL27A, RPL3, RPL31, RPL41, RPLP2, RPS14, RPS18, RPS19, RPS26, RPS27, RPS27A, RPS27L, RPS6, RPS9, RTKN2, RUNX3, S100A4, S100A6, S1PR1, SAMHD1, SAMSN1, SASH3, SAT1, SATB1, SCAMP2, SDC4, SDF4, SDHA, SEC11C, SEC14L1, SELENOW, SELPLG, SERPINB9, SF3B1, SFT2D1, SH2D1A, SH2D2A, SH3BGRL, SH3BGRL3, SH3KBP1, SHISA5, SHKBP1, SIRPG, SIT1, SKAP1, SKP1, SLA, SLAMF1, SLC35F2, SLC3A2, SNRPB, SNRPC, SOD1, SPCS1, SPOCK2, SQOR, SRGN, SRP14, SRP9, ST6GALNAC6, STAM, STARD7, STAT1, STAT3, STING1, STXBP2, SUMO1, SUMO2, SURF4, SYNGR2, TACC3, TAGLN2, TANK, TAP1, TAX1BP1, TBC1D10C, TBC1D4, TBC1D8, TBCB, TC2N, TENT5C, TERF2IP, TFRC, THADA, TIGIT, TLK1, TM9SF2, TMBIM6, TMED10, TMED9, TMEM50A, TMEM59, TNFAIP3, TNFRSF18, TNFRSF1B, TNFRSF4, TNFRSF9, TNIP1, TOB1, TPI1, TPM4, TPP1, TRAF3, TRAM1, TRAPPC1, TRAT1, TRIB2, TSPYL2, TTC39C, TXK, TXN, TXNIP, TYMP, U2AF1, UBA1, UBC, UBE2L3, UBE2L6, UBE2V1, UBL5, UCP2, UGP2, UQCR10, UQCR11, UQCRC1, UXS1, VAMP8, VCP, WDR1, WDR83OS, XRCC5, YPEL5, YWHAB, YWHAE, ZBTB32, ZC3H7A, ZFAND5, ZFP36L1, ZFP36L2, ZNF331, ZNF410
Column: 12885_2019_5927_MOESM4_ESM.xlsx-Treg_vs_CD4_DE-GeneName
Caption: four distinct clusters of T cell subpopulations. These four clusters were assigned to conventional CD**4**  Table S3. Differentially expressed genes between T cell subtypes, related to Fig. 2. Differentially expressed genes between CD4+ T cell subtypes in sheet 1. Differentially expressed genes between CD8+ T cell subtypes in sheet 2. (XLSX 132 kb)

Genes (247): ACP5, ACTR3, ADAM19, ADGRG1, AK2, ALOX5AP, ANKRD10, ANKRD28, ANXA1, ANXA5, AOAH, ARPC1B, ATP5F1A, ATP5F1C, ATP6V0E1, BATF, BHLHE40, BLOC1S1, BST2, CAPG, CARD16, CBLB, CBX3, CCL3, CCL4, CCL4L1, CCL4L2, CCR7, CD2, CD3D, CD3E, CD3G, CD44, CD55, CD63, CD7, CD82, CDV3, CEMIP2, CHN1, CLDND1, CLEC2D, CMC1, CORO1A, CRTAM, CSF1, CSRNP1, CST7, CTLA4, CTNNB1, CTSD, CTSW, CXCL13, CXCR4, CXCR6, DBI, DEK, DENND2D, DKK3, DNAJA1, DNAJB1, DNPH1, DUSP1, DUSP10, DUSP2, ECH1, EEIG1, EGR1, EID1, EIF1, ELF1, ENO1, ENTPD1, EZR, FAU, FCMR, FCRL3, FKBP1A, FKBP5, FOS, FOSB, FXYD5, G3BP2, GABARAP, GADD45B, GAPDH, GEM, GIMAP4, GMFG, GNLY, GPR183, GZMB, GZMK, HAVCR2, HCLS1, HEXIM1, HIF1A, HLA-DRA, HMGB2, HMGN1, HMGN3, HOPX, HSP90B1, ICOS, ID2, IER2, IFI16, IFI6, IFITM2, IGFLR1, IL2RG, IQGAP1, ISG15, ITGAE, ITGB1, ITGB2, ITM2C, IVNS1ABP, JAML, JUNB, KIR2DL4, KLRC1, KLRC2, KLRD1, KLRG1, LAPTM5, LAYN, LCK, LDHB, LGALS1, LITAF, LMNA, LSP1, MAPRE2, MAT2B, MCL1, MIF, MSN, MT2A, MX1, MYADM, MYL12A, MYL6, MYO7A, NAA50, NAP1L4, NCF4, NELL2, NFKBIA, NFKBIZ, NKG7, NR3C1, NR4A2, NR4A3, OAS1, PARK7, PDCD1, PDIA6, PELI1, PFKFB3, PGAM1, PGK1, PHLDA1, PIK3IP1, PIK3R1, PKM, PLPP1, PPIB, PPP1CA, PPP1CB, PRDM1, PRELID1, PRF1, PRKAR1A, PSAP, PSMA1, PSMB3, PTPN22, PVRIG, RAB1B, RAB27A, RALY, RANBP1, RAP1B, RBPJ, RDH10, RGCC, RGS1, RGS2, RHOA, RPL23A, RPS27, RPS3, RUNX2, S100A11, S100A4, S1PR1, SAMSN1, SAT1, SH2D1A, SH3BGRL3, SIRPG, SKIL, SLA2, SLAMF7, SLC2A3, SMIM3, SNX9, SOX4, SPCS2, SPRY1, SRI, SRP14, SRSF2, STING1, SUMO1, SUMO2, SYNGR2, SYTL2, TAGAP, TC2N, TIGIT, TMED2, TMEM50A, TMEM59, TNF, TNFRSF18, TNFRSF25, TNFSF9, TOB1, TOMM5, TPI1, TPM4, TRAT1, TSPO, TTC39C, TUBA4A, TUBB4B, UCP2, VCAM1, XRCC6, YPEL5, YWHAB, ZFP36, ZFP36L1, ZNF331, ZNF683
Column: 12885_2019_5927_MOESM4_ESM.xlsx-CD8exh_vs_CD8Tconv_DE-GeneName

Paper: PMC6642583 (part 2 of 2)
